Paper: PMC12462212
Gene lists read by software from the paper's tables and supplementary files (Rummagene). Names were converted to human gene symbols, whatever the organism studied; row order is not kept.

Column: 41065_2025_551_MOESM1_ESM.csv--X
Genes (673): ABCA1 ABHD12 ABI3 ACAA1 ACIN1 ACOT9 ACTB ACTG1 ADAM10 ADGRE1 ADGRE5 ADSS2 AGBL3 AGO3 AGPS AIF1 AKAP10 AKAP13 AKR1A1 AKR7L AKT1 ALYREF ANAPC11 ANKRD40 ANKRD44 ANXA11 AP1S2 APLF APOBEC1 ARAF ARAP3 ARB2A ARF1 ARFGAP1 ARHGEF1 ARL4C ARL8B ASH2L ATF6 ATMIN ATOX1 ATP13A2 ATP1A1 ATP2B1 ATP6V0A1 ATP6V0D1 ATP8A1 ATXN10 AUP1 AXL BACH1 BASP1 BEND6 BHLHE41 BIN2 BLMH BMP2K BMPR2 BNIP3L BOD1L1 BORCS7 BRD10 BRI3 BTBD1 BUD23 C18orf32 C19orf38 C1QA C1QC C3AR1 C6orf141 CACNA1E CADM1 CADM3 CAMLG CAP1 CAPN5 CCDC167 CCDC61 CCND1 CCNG2 CCNT2 CCR5 CCZ1 CCZ1B CD33 CD37 CD44 CD63 CD84 CD9 CDK2AP1 CEBPZOS CEPT1 CFLAR CHCHD1 CHCHD3 CHD7 CHURC1-FNTB CIC CKAP5 CLEC12A CLEC4C CMIP CNOT8 COL4A2 COLGALT1 COP1 COPB2 COPS4 COQ8A COX6B1 CPD CPSF4 CPSF7 CPT1A CREBRF CRIP1 CROT CSAD CSF1R CSNK1E CSNK2A2 CTDSP2 CTSA CTSB CTSC CTSD CTSS CTTNBP2 CTTNBP2NL CX3CR1 CYB5R3 CYBB CYP4F3 CYSLTR1 CYTH4 DBNL DDB1 DDX20 DDX3X DDX3Y DDX55 DDX6 DEGS1 DENND4B DESI1 DGKZ DHRS3 DHRS9 DIABLO DNAJC13 DNAJC19 DNAJC3 DNASE2 DOCK7 DOK3 DPY19L4 DRAM2 DSE DST DTX3L DTX4 DYNC1H1 DYNC1I2 EDF1 EED EEF1A1 EEF1G EEF2 EEIG2 EHD4 EHMT2 EID1 EID2B EIF3E EIF4A3 EIF5A2 ELAVL1 ELMO1 EML4 ENO1 EPB41L2 ETF1 F11R FAM110A FAM120A FAM216A FAM3A FBRSL1 FBXO11 FBXO38 FCRL2 FDPS FERMT3 FFAR4 FGD4 FHL3 FKBP15 FKBP8 FNDC3A FNTB FOXN3 FOXO3 FRMD4A FRMD4B FTH1 FUBP3 FXR1 FYB1 FYN GAA GABARAPL2 GALK2 GALNT9 GATM GET4 GGT5 GID8 GIGYF1 GIT2 GLUL GLYR1 GMFG GMIP GNA13 GNS GOLGA3 GOLM1 GPN1 GPR108 GPR146 GPR34 GUK1 GUSB GXYLT1 HACD4 HAVCR2 HCFC1R1 HDAC10 HDAC2 HDGF HEG1 HERPUD2 HEXB HINT1 HK2 HLA-DOB HLA-DQB1 HLA-DQB2 HLA-E HLTF HMOX2 HNRNPA1 HNRNPH1 HNRNPH3 HPGD HPGDS HSP90AB1 HSPA8 HSPA9 HSPH1 HTATSF1 ID2 IDH3B IDH3G IFNAR1 IFNGR2 IGBP1 IGBP1C IGF1 IL10RA IL10RB IL4R INF2 INO80E INPPL1 INTS6 ISG20L2 ITGAM ITGAV ITGB5 ITPA JUND KANSL1L KDM5A KDM6A KIAA0232 KIF21B KIF23 KLC4 KLF10 KLF3 KLHL24 KLRD1 KRCC1 KRI1 KRIT1 KTN1 LAG3 LAIR1 LAMTOR4 LAP3 LAT2 LCP2 LGALS13 LGALS14 LGALS16 LGMN LHFPL2 LHFPL6 LIFR LIMD2 LIMS3 LIMS4 LIPA LMAN1 LMBRD1 LMO1 LMO2 LPCAT2 LPIN2 LRRC59 LRRFIP2 LRWD1 LSP1 LSS LUC7L3 LY86 LYL1 LYPLA2 MAD2L1 MAF MAF1 MAFB MAGOH MAML3 MAN2B2 MAPK14 MAPK3 MAPK6 MATN2 MBD1 MDM2 MEF2C MEPCE METTL25B MFAP3 MGAT4A MLLT3 MMADHC MPC1 MPP1 MRC1 MRPL18 MRPL23 MRPL33 MRPL39 MS4A6A MS4A6E MS4A7 MTA1 MTCH1 MTHFD2 MTMR6 MTUS1 MYO5A N4BP1 N4BP2 NAA10 NABP2 NACC2 NAGLU NAXE NCEH1 NCF2 NCOR2 NDST2 NDUFA6 NDUFA9 NDUFS7 NECAP2 NEDD8 NEURL3 NINJ1 NMT1 NRP1 NTAN1 NTPCR NUAK1 OAT OGFOD1 OPHN1 OSBPL3 OSTC P2RY13 PACSIN2 PALD1 PALM PARP11 PATL1 PBRM1 PBXIP1 PCBP1 PCBP2 PCMTD1 PCNT PCTP PDGFB PDIA5 PFKFB4 PFN1 PGS1 PHF5A PHLDA3 PHLPP1 PIM2 PIP4K2A PKD2 PKMYT1 PKP3 PKP4 PLA2G15 PLA2G7 PLCB2 PLEKHO1 PLPP3 PLXDC2 PMEPA1 PMP22 PNRC1 PNRC2 POLR2H POLR3A POU2F2 PPBP PPM1G PPP1CA PPP1R15B PPP1R18 PPP6R1 PPT2 PRDX5 PRELID3B PREX1 PRKCB PRMT1 PRMT2IP PRPF8 PRRC2C PRUNE2 PSMB4 PSMB9 PTEN PTGES3 PTGS1 PTOV1 PTPN1 PTPN12 PTPRJ PTPRO PWWP2A PXK PYGL PYGO2 QKI R3HDM2 RAB11FIP5 RAB3IL1 RAB5A RABGGTB RAP1GDS1 RASSF5 RBBP6 RBFA RBM15 RBMS1 RDX RETREG1 RFXAP RGS10 RHOF RHOQ RLF RNASE4 RNF113A RNF130 RNF141 RNF149 RNF7 RNPEP RPL3 RPL31 RPS25 RPS27 RPS4X RPSA RPSA2 RPTOR RRM2B RRP36 RSL1D1 RTCB RTF2 RTL8C RTP4 RUFY1 S100A11 S100A6 SAMHD1 SAP30 SARAF SAT1 SCAMP3 SCPEP1 SEL1L SELENOO SELENOP SEMA4D SERINC1 SERINC3 SFI1 SFRP5 SFT2D1 SH2D1B SH3GLB1 SHTN1 SIGLEC12 SIGLEC6 SIGLEC7 SIGLEC8 SIGLEC9 SIK1 SIPA1 SIRPA SIRPB1 SIRPG SIRT7 SLC11A1 SLC16A6 SLC29A3 SLC37A2 SLC38A10 SLC38A9 SLC7A7 SLCO2B1 SLFN13 SMAD1 SMC1A SMIM7 SMOX SNAPC3 SNRNP70 SNX18 SNX32 SNX5 SNX6 SNX9 SOAT1 SOCS3 SPAST SPCS1 SPEN SPRED1 SPTY2D1 SRP72 SRPRA SRSF9 SSBP4 ST13 ST3GAL6 STAB1 STAG1 STAM2 STAT6 STK11 STMN2 STT3B STX4 SUSD3 SUZ12 SYT11 TAGLN2 TANC2 TANGO2 TARDBP TBC1D13 TBCB TBCE TCF25 TET3 TFB1M TGFBR1 THUMPD3 TIFA TIMP2 TLR7 TM9SF3 TMCC3 TMED7 TMED7-TICAM2 TMEM119 TMEM170B TMEM176B TMEM219 TMEM258 TMX4 TNFRSF13B TNKS TOMM40 TONSL TPTEP2-CSNK1E TRAPPC3 TREM2 TRIAP1 TRIM27 TRIM5 TRIM56 TRIP12 TRPM7 TSC22D3 TSC22D4 TSN TTC28 TUBGCP6 TXNDC16 TXNIP U2AF2 UBALD2 UBASH3B UBE2B UBE2E3 UBE4A UBFD1 UBIAD1 UBN1 UBR4 UCHL1 UGP2 ULK2 USE1 VAPA VAV2 VDAC2 VGLL4 VIM VOPP1 VPS37A VWA5A WHR1 XCR1 XYLT1 XYLT2 YEATS2 YPEL3 YPEL5 YWHAE ZBTB20 ZBTB46 ZBTB7A ZC3H13 ZFP36L1 ZMIZ1 ZMPSTE24 ZMYND15 ZNF207 ZNF280D ZNF292 ZNF593 ZNF598 ZNF740 ZNHIT1 ZSWIM8
